Paper: PMC12246863
Source: Rummagene, which extracts columns of genes from supplementary tables. Genes are given as human symbols even where the study used another organism, and not in the table's order.

Column: mmc2.xlsx-D_GSEA_UP_LE-Name_GeneSymbol; mmc2.xlsx-E_GSEA_DOWN_LE-Name_GeneSymbol
Genes (1484): SLBP ANGPTL1 RPS20 DOK6 CSF1 PLP1 CASK SEMA6A ADD3 GALNT6 CALR VASH1 MMP16 GXYLT2 NDUFAB1 FTSJ1 STRA6 MRPL54 RDX CNTNAP1 VSIR CDKN3 KMT2D PSENEN CCR1 CEBPB APRT MX1 RPS27A DLC1 ZNF358 BMP8B PLN HEG1 CFC1 PABIR1 OSR1 STXBP4 SSH3 RPS24 NMI KCMF1 CARMIL2 UQCRHL IFIT1 ID2 TBX19 TRIM24 CAP2 RPL27 COLGALT2 FRZB CD44 SSNA1 LINGO1 ATP5MF WNK4 RAC1 ITGA6 CST3 BCAN FOXL1 MBL2 WFIKKN2 ITIH5 SETD3 TRIM58 SNTB1 SH2B2 GDI2 VGLL1 SH3PXD2A TRIM49B TMEM178A GABRB2 EFNB2 STARD13 ST3GAL4 ST8SIA3 SLIT3 MYL9 CGAS ATP7A SAP30 CD84 PYCARD RIN3 RPL30 BLNK SOX5 NRTN FSTL4 ACRBP JAK1 RPL3 FLRT3 ABCE1 ZDHHC11 B3GALNT1 VTN TAFA5 MCC TPM2 PRMT2 PTGIS NDUFA9 XRCC6 PARP12 NDUFB2 CSGALNACT1 ZMIZ1 PTPN14 PPP1CB TGFBR3 COL11A1 RPS10 DHX9 SSH1 SORBS2 ANGPT4 MAP7D3 AMOT MAPK14 CHIT1 RPL32 POGLUT3 RFLNA LRRTM4 LEF1 MTDH FOXL2 ALDOA USP9X MADCAM1 TSPAN4 EPS8 TIMP1 SSUH2 PTPRG COPRS KCNMA1 TMEM108 TESC MRPS12 LMLN ZNF503 RPL39 GABBR2 MRPL40 RPLP1 SAMHD1 FAP ADRM1 GDF6 PRKAR1A FHL2 WASF3 LEFTY1 TBCB DAO KAT2B CIT ADGRB3 RPL26L1 SDHD NEXN AKAP12 MRPL55 PRKCQ RPL37A HERC5 KYNU RPL35A RPL4 NRP1 ADAM10 SRP14 KDR RPL24 ATP5F1E GNB2 CRIM1 OBSCN ZNF106 DUSP2 CITED2 LPIN2 ST8SIA6 GYG1 SLC2A3 SERPINB9 RPS3 CEND1 CCN2 UQCRQ RPS21 SFRP5 SNORC TLR2 DDX3X PTTG1 LHX3 MXRA5 PLPP1 ATP5MG TDRD3 SPTBN1 ARID1B RPL23 PLEKHG3 OAS2 FGF18 ACVR1 CAB39 PLOD3 TBX3 TBX18 PREX1 RUNX2 HEXB NCBP1 MRPL17 MED12 LMO2 UQCR10 CBFB CARMIL1 CSF2RA NDUFV2 FYN UQCRC1 LAMA3 PTPN11 FGFR2 CLTC RASGRP4 TLR3 CHSY1 PNP SRGAP2C NKX3-1 MRPL38 TEAD4 MARVELD3 OTOGL ACAN ZNF488 ALKAL1 ARHGEF11 ANXA6 COMMD3 GFPT2 FGF1 RHOA COXFA4 COL6A6 PSMC2 HIPK2 PAX2 RARB FZD5 PER2 ISM1 CCM2L ERAP1 PRKD1 TNIP3 COX8A CCDC124 CSF3R MPZL1 PLS1 TRIML2 B3GNT2 ROR1 IFIH1 ERVFRD-1 HPGD SERPINA1 TGFBR2 KLF9 NPY1R DCAF6 DOCK2 MYH15 FGFR3 TIPARP CEMIP ITPRID2 GALNT1 RPN2 CNN2 CDON PYGL SCIN MYO1E DAAM2 SLC15A3 PIM2 ERVH48-1 MT-CYB GPRC5B GLB1 RPS2 NCALD CTBS LRRK2 SERPINE1 APEX1 CD47 ANG IBTK SYNPO2 RHOD TPM1 MYOZ2 SYNPO SRP68 ARPC2 CSF1R MILR1 MT-CO1 NRIP1 PSMD13 PDGFRA INSRR SHTN1 MESP1 TUBB AURKB PHACTR4 TRIM38 TNIP2 WDR1 EIF2AK4 ICAM1 LIMS1 TRIM4 PELO RCN3 DROSHA HSPA5 APLP2 RACK1 TMC8 CDKN2C PDE3B PSG9 NDUFA8 FLCN TACR2 CHST1 FABP7 MYOZ3 TRIO MRPL41 KLHL41 AMOTL2 CACNA1H CHST3 CHSY3 SMOC2 ZC3HAV1 PLAAT4 TMTC1 ANKH ST3GAL1 LARP4 IFNAR2 ILK CTSD WIPF1 AHR LAP3 PKHD1 GALNT10 PGAM1 FOS MMP13 LYN ACHE RPL7A SH2B3 CD226 HOPX EFNA1 DRD2 PLEKHO2 SPINK1 SERPINA5 B4GALNT2 MRPL45 NCOA2 MYO9A MAL RPL34 EIF2A HAND2 IGFBP7 PTPRZ1 PGK1 ADAMTS16 TGFB1I1 MRPL53 GRM7 MRPS28 TNFRSF13B CDKN1C COX6B1 VTCN1 SNCA LIMD1 DCN HSP90AB1 SAT1 RPL8 PMP22 FLOT2 HOXA3 COL9A3 TCF21 RRBP1 ROR2 FHDC1 SASH1 CABIN1 SLN DTX3L PDE6D CREBBP EGR3 EIF3F SOX6 B3GNT7 CRLF2 SMAD9 PROX1 SLAIN1 KIAA1217 GPI EXTL1 ANK2 PPIB AMOTL1 POFUT4 PPP1R1A CSRP2 AFAP1 MATN3 FUT8 HYOU1 AQP3 PTHLH SUPT3H ALG10B SMARCA2 MRPL34 POF1B SH3BP1 RPL19 ZBTB16 COX5A CDH13 EDNRB RPSA TENM1 GBA1 RPL23A NUMB TNFRSF11A UAP1L1 TRIM34 BMP5 TWIST1 MRPS31 IGFBP5 SGCD PRKAR2B ITGA1 ZBED3 DNAJC3 PLVAP TRIM25 FGF10 CHI3L1 CDK1 MYH2 MKKS PKDCC ARHGAP12 PLCE1 MAP2K1 S100A11 RPL36A TIMP4 NDUFA6 IL23A STAT3 POPDC1 HUWE1 SERPING1 NDUFB10 SPRY2 TCHH RGCC MRPL27 KMT2E AHNAK ATP5PF WASHC1 NCK1 THBS2 MRPS24 GHRL LMOD1 ARPC5 FRK RPL13 LGALS3 ALDH1A2 KIF18B STX3 BPIFB1 TNFSF12 DST PDLIM1 NDUFB8 FRMD5 ADGRG6 NEMF WFDC2 WFIKKN1 SOCS1 MRPL16 NEB SPON1 CNMD ITGA8 PACRG PARP8 HSPA14 TESK2 NTRK2 IL16 NOS1AP GSPT1 LMAN1 PAG1 SOX9 WNT10B TCAF2 RHOQ GRID2 ACTN4 SERPINB8 ZC3H15 PRDX4 MIF ATP5F1D SYDE1 RARRES2 SPEF2 MT-ND6 RIPK1 MT-CO3 ARSB APAF1 TMSB10 MAP10 SLC6A4 RSPO3 RPL14 TRIP11 NDUFA13 PARK7 SEMA4B RPS17 MEF2A CCN4 MEIS1 EXT2 AUTS2 POPDC3 MLPH TRIM14 MRPL57 GAPDH MTG1 SNAP23 SORBS3 PDGFRB RPS8 CAP1 COL5A2 SEMA3D NRP2 RPS25 MCTS2 RPL35 CEP57 EYA2 CTSB F12 HHIP TAF12 NOMO3 OBSL1 MMRN2 SIAH1 ASAH1 RPS3A TSPAN6 LARP1 TDRD7 PRSS22 SERPINB7 ZBED1 TAGLN2 CFD KRT10 LIFR LXN ENPP2 HTATIP2 ARL2 S100A6 MUSK IL1RAPL1 COL12A1 C12orf57 TLN2 SHISA2 B3GAT1 TPM3 ACVRL1 CCN1 AEBP1 NCOA7 LRP2 MEIS2 SYNE1 MMP23B MID2 VAMP5 CTNNB1 CEP290 TNS3 DAG1 LRIG3 RHOG NAMPT GYG2 BRD4 PABPC1 CAV1 CTTN RELB SOCS3 EIF3I RORB GSN NDUFB7 KATNA1 RRAS PPFIBP2 TTC17 GAS2L1 ANXA11 CAMK2N2 ANGPTL7 SORBS1 HOXA1 PDPN CCL25 FOXJ1 SIRT2 COL27A1 COX7C CEACAM1 KIF16B UBA52 TTK ACTB SMURF1 CTSC SFRP1 TIE1 LCN1 EIF4G1 CDH11 ATP5PD MATN4 MMP7 FGF13 SPHK1 HLA-E RPL5 SACK1H PLAT LRRTM1 TNS2 PHEX SDCBP ACTR3 CRIPT DMD UTRN B3GALT4 ZEB2 C1GALT1C1 UQCR11 OAS1 NPL KLRC4 DES PROS1 GABRA1 MDFIC CD151 OPHN1 MATN2 RPS27L CTNNA1 PPARA RIGI PARVA FUOM ITGB6 RPS23 ZNF703 SHROOM4 TPM4 EPB41L3 PLEK2 PYGM RPL17 RPL12 CAPN2 FBN1 SLC2A12 MAP1A KIF19 LRP6 CYC1 LAMA4 DYRK1A RGMB SMAD6 ZIC1 MAML2 COX6C ALDH1A1 TTN PDZRN3 WDR77 UQCRB RPL22L1 RPS29 LRRC17 LRRC3B MRPL13 TNIK GPM6B ID1 DOCK7 KY NTRK1 NDUFS5 LGR4 ARID5B GUSB GBP2 RPS6 COL9A2 WDPCP SERPINB6 LAMB1 APELA G6PD UGT8 OCA2 RPL13A PARP14 ADAM19 SLC2A5 C1QBP PARP9 FAU JAM3 F7 GALNT15 RPS13 MME FARP2 ARPC3 SIX1 ROCK2 PLSCR1 TCF7L2 EHD3 LACC1 GALK1 RHOB DPYSL3 CACYBP INSM1 RAPGEF1 ART4 SNAI2 GABRR3 DIAPH2 SEMA3E RPL28 NDUFA1 TIFA NFKBIB GUCA1B CDC42BPG HEY2 IFI35 RPL39L ECSCR HSP90B1 NDUFS6 LMAN2 MICAL2 PFKP PKN1 PJA2 KANK1 ABCB4 RPL7 COL5A3 ETS2 MATN1 SPRY3 LATS2 GALNT4 NACC2 NEDD4 SERPINF1 DRG1 EIF3L RPL38 GIT2 TBX2 PRKG1 KIT PGM3 PTPRC RPLP2 GCNT4 MT-ATP8 SVIL GADD45GIP1 EGLN1 ITGB4 COX15 GXYLT1 COL19A1 PGF LOXL4 SKI RPL21 MEF2C SRA1 UQCRH PKIA MRPL24 SMARCD2 BANK1 ASCC3 MT-ND5 EIF3B LOXL2 SCUBE3 LLGL2 CHCHD1 CHPF S100A1 B3GALT1 IGFBP6 ING1 DLG5 FERMT2 A2M TMEM176B NREP SPOCK2 NF2 ITGB5 SH3BP5 SCX RSU1 DAXX RUNX1 REXO2 JADE1 MAPK8IP1 ST8SIA5 TGFA SPTBN4 SLPI GATA3 S100A13 LMOD3 LRFN5 RPL36 UPP1 CLEC4A RAB13 ACTN1 PQBP1 ANGPTL6 TAGLN3 HGF MSTN TRADD MRPL14 SDK2 NGEF IL18R1 ST6GAL2 ITGA4 RPL18 PSMC3 GNE NDUFA2 RYR1 FOXD1 RNF20 LPIN1 DENR ING2 PPP1R16B PCSK5 B3GALT5 GABRG1 MSX2 LGALS1 DAB2 LGALS8 CHI3L2 GAREM1 SERPINB1 S100A4 ITIH2 EMILIN3 CITED1 KIF14 CRISPLD2 ARPC1A RPS11 WWTR1 GPR155 RPL10A ADAMTS15 FLT1 SERPINE2 PPFIA1 MRPL22 ANXA5 VCP BTF3 IDE ATP5ME AMPD3 MYLK GYS1 MTHFD1L IL31RA TLNRD1 VCL FGFR4 FES FBLN1 SOBP LAMA1 SDHB RGS14 TYRO3 NDUFB6 NOTCH4 HOXB3 GCK SCG2 ALPK1 TRIB1 TMOD2 YAP1 HSP90AA1 NID1 NPY5R P4HB DPY19L1 EPB41L4B APOC1 MARCKS RPS15A ANKRD1 FGF7 MRPS34 ELK1 MED4 APOD RPL41 HAS2 PIK3CA EMILIN2 SRPX2 PARP4 COTL1 PDLIM5 MRPL51 PARP15 GDF10 PBX3 PFN4 COL11A2 AR SOD3 BBS5 TAC4 OSTF1 CITED4 NCAM1 DOK7 TNNT2 CHST4 SRPX TET1 LOX GABRG3 RPS18 ALDOB UBD TRIM48 GHR HCFC2 RPS15 RPL26 SGCA INSR SHC4 CER1 MSRB1 MVP SERPINH1 ADRA1A COL6A3 CRTAP OAS3 MT-ND4L MICA NSUN3 IL6R NDUFA11 ABI1 MRPL46 MAFB NKX6-1 MYO1D FMNL2 PDIA3 SCARF2 GBP4 LRG1 MYO5B CD109 GABRA2 LAYN ANGPTL2 TRPV4 TLR9 AKAP9 RBPMS JCAD MFSD2B ASCC2 ANKS1B DLL1 PRKCA ARAP1 FN1 SULF1 SPRED2 EFEMP1 FOXC2 CHRDL2 COX7B MRPL18 HFE NCOA1 MRPL23 RNF14 EIF3C ARHGEF7 ENG VILL PKP2 KAT6B SAP30L MOSPD2 HCLS1 RPL10 RHOJ RERG EIF3K ADGRA2 IDH1 RECK BUD31 ZFP36 CRB2 RPS27 RPL11 MYO5C CD274 SPTBN5 ART3 APOBEC3F PKM RPL15 NDE1 MRPS15 ANXA3 MRPL28 MRPL20 NAIP TP73 NKX3-2 JMJD6 CXCL12 FBP1 ANLN HOXC4 SALL1 NOS1 ARL2BP SIX4 VCAN FSCN2 COX5B VWC2 ACTL6B HEYL MRPS6 CAT IL6ST RPL31 SERPINA3 NOD1 ALAD SLIT2 GABRB1 GNA12 LRRC15 CDK6 RIN2 PRCP IKBKE RPS9 BNIPL RARG ANXA2 PDGFA RPS16 SH3KBP1 MRPS18A LPP PDXP KIF2C LUM MMS19 NPM1 GBGT1 GLI3 ST6GALNAC2 PIK3R1 CCDC88A TRIP6 CTSS HSPA6 RARRES1 CASP1 HMGA2 SYNE2 EIF3A EMILIN1 DNAJC21 LINGO3 RAP2A MRPL48 RPL22 CEP126 CASP8 IRAK3 HMGB2 PLA2G2A ATG7 LCP1 KLRK1 SRCAP ARPC1B MAGI2 ARHGAP6 HAPLN1 ATP6V1B1 GATA6 SOX10 DUSP5 ACLY DOCK4 SGCG LAMC1 TRIM27 MYO19 MT-ND3 ATP5PB LIMS2 MRPL12 FOXC1 TAF6 PRDX1 LARGE1 ERMN BTG3 MSX1 CDC42BPA HTRA3 JMY CAPN5 PARP1 HOXD9 PHF2 GSDMD GCNT3 CHRNA3 ESPN GCNT1 NME2 ZNF22 PYGB ARID4A SERPINB2 CFAP20 EPHB1 TWF2 IQSEC3 SEMA5A PRDM16 HPRT1 SHC3 PHYH TFAP2A SPINK5 KLB DCT COL2A1 CYCS LIMA1 VASN NIBAN2 NPPB SOD1 SIX3 EEF1A1 EPB41L2 PI4KA MYH7 HMCN1 ADAMTS17 TNFSF11 PFN1 CNN3 SYNPO2L HOXB4 EMP2 GABRA5 NOTCH2 NDUFC1 FBLN2 COA6 PXN LMAN2L SERINC5 NDUFB4 CTHRC1 PIK3AP1 CTNNA3 ARHGAP24 DACT2 ENAH DSTN GSTP1 MED14 ATP5F1C CALD1 ALX1 MAP4K4 GJA1 NDUFV3 EFNA5 PGM1 RPS12 NID2 ZXDA ISG15 GLUL CCDC62 KMT2C S100A10 SCN5A APOBEC3G MYRF RANBP3L MT-ATP6 COCH RPE65 RXYLT1 ACTC1 SST ATOH8 RAMP1 ITGB3 RTKN GAS7 HES5 SNCB TRIM21 MRPL3 MERTK SCUBE1 MYH8 TMF1 TGFB2 RPS4X BFSP1 TRIM32 RHOC CFB OTX2 CPEB2 IFNGR2 GBP1 NEDD9 FOXO4 FAT1 RHOU EIF3G SLC8A3 ATP5PO CHST6 MT-CO2 CIB1 NPHP4 ADARB1 TADA3 FHOD3 COLEC11 DUSP19 TNFAIP6 LIMK2 CTSV HLA-DOA WARS1 KATNAL2 PSMB1 GFPT1 ITGAV PGM2 SOD2 IGFBP3 RNF135 PLCB1 EP300 DRC4 COX7A2 ALDOC RPLP0 MED12L NOG GATA2 B4GALT6 NKX2-5 ASXL1 SEMA7A IQGAP1 CLASP1 BCAR1 OSMR CNN1 ROBO2 DIPK2A MYH10 FOCAD MYCBP ATP6V0A2 FUT4 PDLIM4 GFAP SPRY4 RPL27A DACT1 BIN1 IQGAP3 FZD1 GALNT3 HEY1 CSRP1 PHOX2B SGCE TYRP1 B4GALNT3 TGFBI MEGF10 RHBDF2 DTNBP1 TENM4 AZGP1 RBM14 KDM5A PKIG WHAMM ACTR1B CSPG4 ENPEP FOXF2 NCKAP1 RPL29 CDC6 GPNMB BIRC2 GALNT18 RPS19 BAMBI GDF5 TNFSF4 FURIN ANXA1 NDUFA3 GPS2 TLR4 DPP4 BIN3 TACSTD2 PTPRD ARHGEF10 COL1A2 RPS28 WNT5A EIF2B3 IL13RA1 SRI RUVBL1 PPFIBP1 CTSL FAM89B JAK2 MRPL36 MYO5A ETS1 RPS5 KRT23 UGCG ZPBP2 CD63 IL20RB RPS7 AURKAIP1 TAGLN COL9A1 CAPN3 MCU SMTNL2 FOXA2 HRAS ERRFI1 HK2 NUFIP2 PRPSAP2 NCK2 TLN1 MT-ND4
